Source: Rummagene, which extracts columns of genes from supplementary tables. Genes are given as human symbols even where the study used another organism, and not in the table's order.

Genes (10): IL10, SOAT1, SCD, ETS1, IL6, MRC1, FASN, CD68, SREBF1, CD86
Column: ijbsv20p3372.nxml-Table_2-Primers

Paper: PMC11234219
